Paper: PMC7444408
Gene lists read by software from the paper's tables and supplementary files (Rummagene). Names were converted to human gene symbols, whatever the organism studied; row order is not kept.

Column: etm-20-04-3720.nxml--Gene
Caption: The topology parameters of these hub genes in the PPI network are presented in **Table I**  Topology parameters of the genes with a degree ≥30 in the protein-protein interaction networkIL6JUNUBE2CCDC20TOP2AAURKAAURKBCCNB2KIF20AFOSMELK
Genes (11): AURKA, AURKB, CCNB2, CDC20, FOS, IL6, JUN, KIF20A, MELK, TOP2A, UBE2C
